Paper: PMC6414665
Gene lists read by software from the paper's tables and supplementary files (Rummagene). Names were converted to human gene symbols, whatever the organism studied; row order is not kept.

Column: 41598_2019_Article_40780.nxml--Gene
Caption: COAD, and LUAD. Glutamine and glutamate metabolism are reported to be increased in various cancers72,7**3**  Gene markers for glutamine and glutamate metabolismASNSALDH18A1CADCSCTPSCTPS2DLDDLSTGFPT1GFPT2GLULGLSGLS2OGDHGGDHLPFASPPATPSAT1GCLCGCLMGSS
Genes (20): ALDH18A1 ASNS CAD CS CTPS1 CTPS2 DLD DLST GCLC GCLM GFPT1 GFPT2 GLS GLS2 GLUL GSS OGDH PFAS PPAT PSAT1
